Gene lists read by software from the paper's tables and supplementary files (Rummagene). Names were converted to human gene symbols, whatever the organism studied; row order is not kept.

Genes (83): CTSG, OLFM4, LIN9, MS4A3, TLCD5, DEFA4, IFI27, OR5AP2, BUB1, SLC9B1, NPPA, S100P, SIGLEC14, CLEC4C, GLDC, IFIT3, TRIM49, LIAT1, MYOM2, HERC5, RIBC2, MDGA1, GSTT1, HAPLN4, OAS3, LOC391322, FGA, TENM2, NPSR1, FOLR3, HBZ, TMEM233, NFIX, SAXO5, TUBB2A, CLEC2A, BATF2, TCN2, CLEC5A, TEKT2, CD177, MX1, CEACAM6, IGF2, SIGLEC1, FAM151A, IFI44L, SPP1, HDC, RNF182, NPAS3, KCNJ18, HBG1, ZNF880, KRTAP10-12, CHRNA4, ZFP57, OPALIN, CD109, ARPC5, BPIFB2, CYP26A1, LAIR2, G3BP1, GRB14, MS4A2, ARHGEF10, FGF13, C4BPA, PRIM2, CD274, S100B, PLAAT2, IFIT1, NCR3, TDRD1, BTNL3, RSAD2, SNTG1, CFAP74, HOXA6, LHX2, ADAMTS4
Column: 40246_2017_117_MOESM6_ESM.xlsx-Table_S1_111_genes-Unnamed_1
Caption: priests and the controls. We set the threshold at a P value < 0.05; 1**6**  The list of distinct transcripts identified in the priests. (XLSX 22 kb)

Genes (16): ARPC5, RSAD2, BTNL3, DEFA4, MX1, IFI27, C4BPA, IFIT1, IFIT3, MYOM2, IFI44L, FOLR3, S100B, BATF2, CTSG, HERC5
Column: 40246_2017_Article_117.nxml--Up_genes
Caption: Tables 1 and **2**  Down-expressed genes in the priestsHBG1KRTAP 10-12NPPABPIFB2TUBB2AS100PG3BP1NCR3SIGLEC14LAIR2IGF2LOC 102467076RNF182C17orf97C8orf17TEKT2KCNJ18MDGA1

Genes (15): HBG1, BPIFB2, KCNJ18, S100P, MDGA1, SIGLEC14, IGF2, LAIR2, LIAT1, TEKT2, NPPA, NCR3, G3BP1, RNF182, TUBB2A
Column: 40246_2017_Article_117.nxml--Down_genes
Caption: Tables 1 and **2**  Down-expressed genes in the priestsHBG1KRTAP 10-12NPPABPIFB2TUBB2AS100PG3BP1NCR3SIGLEC14LAIR2IGF2LOC 102467076RNF182C17orf97C8orf17TEKT2KCNJ18MDGA1

Genes (12): C5, C6, C12orf57, C2, C7, ENPP3, PLEKHM1, C3, CD80, NDUFA2, C4A, C9
Column: 40246_2017_117_MOESM8_ESM.xlsx-データ_最終版-ID
Caption: environments or conditions during common religious/spiritual practices might trigger long-lasting changes as “allostatic responses” [3**8**]  The statistical analysis without data of three priest participants with known physical ailments (priest, n = 7 vs. non-priest controls; n = 10). Values are expressed as median and interquartile range (25–75th percentile). A P value < 0.05 is statistically significant by Mann–Whitney U test. A P value < 0.05 is statistically significant by Mann–Whitney U test. Cohen’s guidelines for the effect sizes (r) for Mann–Whitney U test are that a large effect is 0.5, a medium effect is 0.3, and small effect is 0.1 [28]. (XLSX 41 kb)

Paper: PMC5581455
